Paper: PMC6923575
Source: Rummagene, which extracts columns of genes from supplementary tables. Genes are given as human symbols even where the study used another organism, and not in the table's order.

Column: NIHMS1531599-supplement-Table.xlsx-S1b-Table_S1B_Recurrent_super_enhancers_or_stretch_enhancers_involved_in_MYC_SV
Caption: confined to the region telomeric to MYC, frequently duplications with no exogenous sequences present (**Table S1A**)
Genes (13): BCL2, EDNRB, FCHSD2, FOXO3, IGH, IGL, NSMCE2, PRDM1, SCAMP5, SMAP2, TENT5C, TXNDC5, XBP1

Column: NIHMS1531599-supplement-Table.xlsx-S2-MYC_CALL_EXT; NIHMS1531599-supplement-Table.xlsx-S3-Unnamed_1
Caption: confined to the region telomeric to MYC, frequently duplications with no exogenous sequences present (**Table S1A**)
Genes (14): BCL2, CSMD3, EDNRB, FBXW7, FCHSD2, FOXO3, IGH, IGK, IGL, NSMCE2, PRDM1, TENT5C, TXNDC5, XBP1

Column: NIHMS1531599-supplement-Table.xlsx-S2-TC_CALL
Caption: confined to the region telomeric to MYC, frequently duplications with no exogenous sequences present (**Table S1A**)
Genes (7): CCND1, CCND2, CCND3, MAF, MAFA, MAFB, NSD2

Column: NIHMS1531599-supplement-Table.xlsx-S3-Unnamed_2
Caption: confined to the region telomeric to MYC, frequently duplications with no exogenous sequences present (**Table S1A**)
Genes (8): BCL2, FCHSD2, IGL, NSMCE2, PDK1, SCAMP5, SMAP2, TXNDC5

Column: NIHMS1531599-supplement-Table.xlsx-S4-Table_S4_Unique_MYC_SV_in_CoMMpass_samples
Caption: confined to the region telomeric to MYC, frequently duplications with no exogenous sequences present (**Table S1A**)
Genes (39): ADCY7, ANKRD46, ATF6, BUB3, C2orf42, CCL2, CPEB4, CYRIB, DEPTOR, DUSP22, FUT8, GCDH, GLCCI1, HGF, MAGI2, MEI1, MGAT3, NAV2, NFE2L3, PCMTD1, PDK1, PRDM16, PRL, PRR5, RALYL, RASA2, RFT1, RIMS2, SCAMP5, SGCA, SIRT5, SNX5, SUSD3, TBC1D9, TCF3, TIMD4, TMCC2, USP6NL, WASF2

Column: NIHMS1531599-supplement-Table.xlsx-S5-MYC_SV
Caption: confined to the region telomeric to MYC, frequently duplications with no exogenous sequences present (**Table S1A**)
Genes (11): CSMD3, EDNRB, FBXW7, FOXO3, IGH, IGK, IGL, NSMCE2, TENT5C, TXNDC5, XBP1

Column: NIHMS1531599-supplement-Table.xlsx-S10-Unnamed_5; NIHMS1531599-supplement-Table.xlsx-S12-Unnamed_2
Caption: confined to the region telomeric to MYC, frequently duplications with no exogenous sequences present (**Table S1A**)
Genes (11): CCND1, CCND3, GNAI2, MAF, MAFA, MAFB, MYC, NSD2, TNFRSF11A, UPK2, ZFP36L1
